Source: Rummagene, which extracts columns of genes from supplementary tables. Genes are given as human symbols even where the study used another organism, and not in the table's order.

Genes (14): PPARA, RPL28, IL1B, GAPDH, UBE2I, TNRC6A, ISL1, KPNA1, CAPZB, IL6, NPTN, HSD3B7, TP53, HOXA9
Column: MI2022-9655097.nxml--Gene_name
Caption: analyzed by the relative quantitative 2−ΔΔCt method. The primer sequence information is shown in **Table 1**  Primer sequence informationmiR-652-3pTP53PPARαCRT1TNF-αIL-6IL-1βHOXA9UBE2IHSD3B7NPTNKPNA1TNRC6ARPL28ISL1CAPZBU6GAPDH

Paper: PMC9568360
